Source: Rummagene, which extracts columns of genes from supplementary tables. Genes are given as human symbols even where the study used another organism, and not in the table's order.

Genes (24): LIN54, HNRNPA1, LHX6, KLHL3, NFIB, SZRD1, MMP13, WNT9B, HOXA7, SFRP4, COL2A1, KLF7, KCNH6, ADAMTS5, BCL6, MEMO1, FGF7, ZDHHC13, WNT2B, GID8, RBMX, POMGNT1, ACAN, MRTFB
Column: 626FigS1-5-TabS1.docx-0-Gene

Paper: PMC12616724
